Source: Rummagene, which extracts columns of genes from supplementary tables. Genes are given as human symbols even where the study used another organism, and not in the table's order.

Genes (14): ATP10A ATP10B ATP10D ATP11A ATP11B ATP11C ATP8A1 ATP8A2 ATP8B1 ATP8B2 ATP8B3 ATP8B4 ATP9A ATP9B
Column: 42003_2025_Article_7549.nxml-Table_2-P4-ATPase; 42003_2025_Article_7549.nxml-Table_3-Mammalian_P4-ATPase

Genes (10): ATP10A ATP10B ATP10D ATP11A ATP11B ATP11C ATP8A1 ATP8A2 ATP8B1 ATP9B
Column: 42003_2025_Article_7549.nxml-Table_5-P4-ATPase

Paper: PMC11775268
